Paper: PMC12696081
Gene lists read by software from the paper's tables and supplementary files (Rummagene). Names were converted to human gene symbols, whatever the organism studied; row order is not kept.

Column: 41598_2025_Article_29810.nxml-Table_6-Serial
Genes (13): PLAC8, C2, NUCLEOLIN, C12orf57, TBL1XR1, C3, C7, C9, C4A, SUPT20H, BBS9, C6, C5
